Source: Rummagene, which extracts columns of genes from supplementary tables. Genes are given as human symbols even where the study used another organism, and not in the table's order.

Genes (9): CXCL1, CXCL5, CCL2, CXCL2, IL6, MXRA7, CYP2E1, TIMP1, COL1A1
Column: data_sheet_1.docx-0-Gene
Caption: Click here for additional data file

Paper: PMC5915751
